Paper: PMC10080667
Source: Rummagene, which extracts columns of genes from supplementary tables. Genes are given as human symbols even where the study used another organism, and not in the table's order.

Column: fnmol-16-1083850.nxml--Gene
Caption: mouse TG tissue. GAPDH used as a housekeeping gene. Primer sequences are listed in **Table 1**  Genetic-specific primers for qPCRATF3GRP78GRP94XBP-1CHOPGAPDH
Genes (6): ATF3, DDIT3, GAPDH, HSP90B1, HSPA5, XBP1
